Paper: PMC6874988
Source: Rummagene, which extracts columns of genes from supplementary tables. Genes are given as human symbols even where the study used another organism, and not in the table's order.

Column: 3690561.f2.xlsx-Sheet1-Primer_Name
Caption: Supplementary Material Table 1 is “Q-PCR primers used in this study”  Click here for additional data file
Genes (7): CCL5, TGFB1, IL10, IL4, CCL2, PIP5K1C, IL13
